Paper: PMC6328941
Gene lists read by software from the paper's tables and supplementary files (Rummagene). Names were converted to human gene symbols, whatever the organism studied; row order is not kept.

Column: EMMM-11-e9582.nxml--Antigen
Caption: antibodies from purchased from Abcam, Proteintech, Atlas Antibodies, Sigma, Santa Cruz, and Roche (Table **2**)  Antibodies used in this studyACO2APOPT1AIFAK2COX4COX5ACOX5BCOX6BGAPDHGFPHAHSP70MTCO1MTCO2MTCO3NDUFS1PNKD (MR‐1S)SCO2SDHBSOD2BETA‐TUBULINTOM20UBIQUITINUQCRC2
Genes (18): MT-CO3, COX5B, COA8, SCO2, ACO2, UQCRC2, COX5A, MT-CO1, COX6B1, TOMM20, HSPA1A, SOD2, GAPDH, SDHB, AIFM1, MT-CO2, AK2, NDUFS1
